Paper: PMC12507118
Gene lists read by software from the paper's tables and supplementary files (Rummagene). Names were converted to human gene symbols, whatever the organism studied; row order is not kept.

Column: v1.xml-Table_1-Human
Genes (8): AAMP AK6 BCCIP GRWD1 HEATR3 NAP1L1 PDCD2 TSR2
